Source: Rummagene, which extracts columns of genes from supplementary tables. Genes are given as human symbols even where the study used another organism, and not in the table's order.

Genes (29): ANXA2, ANXA5, ARPC1B, BIRC3, CAPG, COL16A1, CXCL1, CXCL6, DEFB1, FLNA, FTL, GAPDH, GPX2, HSPB8, ICAM1, ID1, KRT23, LCN2, LOXL4, MT2A, PKM, PTGDS, SEL1L3, SOD2, SPINK1, SPINT1, TESC, THBS1, TSPO
Column: 41392_2022_1262_MOESM4_ESM.xlsx-Table_S3-Table_S3_List_of_29-gene_signature
Caption: 20-gene signature in our Renji cohort (Supplementary Table S1) and a public multi-region cohort (GSE1**3**)  Supplementary Table S3

Paper: PMC9911634
